Gene lists read by software from the paper's tables and supplementary files (Rummagene). Names were converted to human gene symbols, whatever the organism studied; row order is not kept.

Genes (28): ACE AKNA ASPN CISH CLEC3B COMP DIO2 FN1 FOS GDF5 HAVCR2 IL1RN LRP5 MEFV MMP2 MMP3 NCOR2 PCSK6 PEPD PTGS2 SERPINA3 SFRP4 SMAD3 SOST TCF7L1 TNFRSF11B TNFRSF1B WNT16
Column: 41598_2021_269_MOESM7_ESM.xlsx-DEG-DMR_HuGENet-Unnamed_1
Caption: expression in published human datasets and our mouse data (Fig. 3E). See Supplementary Table **S6**  Supplementary Table S6

Genes (257): ABHD2 ACTA2 ACTC1 ADAMTS2 ADM AEBP1 AFAP1 AKR1B10 ALPL ANG ANGPTL1 ANGPTL2 ANK3 ANKH ANTXR1 AOC2 APOL3 ARAP1 ASPN ATOH8 ATP10D ATP1A3 ATXN1 AZIN2 B3GNT5 BMP6 BUB1 C1QTNF2 C1QTNF5 C1orf21 C1orf87 CAMK1D CAPZB CCDC3 CCDC68 CCDC80 CCL8 CD4 CD55 CD93 CDH13 CDKN1C CHD2 CHST2 CIRBP CISH CLEC11A CLEC3B COL12A1 COL14A1 COL3A1 COL4A1 COL5A1 COL6A1 COL6A2 COMP CRIP1 CRISPLD2 CRLF1 CRTAC1 CRY1 CTHRC1 CXCL14 DAAM2 DCLK1 DDIT4L DIO2 DIXDC1 DKK3 DNM1 DPT DPYSL2 DSEL DST DUSP14 ECM1 ECM2 EFHD2 EML1 EMP1 EMP2 EPC1 EPDR1 EYA2 F3 FAP FAT4 FBLN7 FBN1 FBXW4 FGF18 FN1 FNDC1 FOSL1 FOSL2 FOXQ1 FRMD6 FSTL1 FZD10 FZD9 GDF6 GEM GPD1 GPM6B GPR161 GPR34 GPSM1 HBEGF HEG1 HEPH HMCN1 HS3ST3A1 HS3ST3B1 HSPB6 HTRA4 IBSP ID4 IGF1 IGFBP7 IGSF9 IL11RA INHBA ISLR ITGA4 ITGB1 ITGB5 ITGBL1 KCNC4 KCNMA1 KCNT2 KIT KLF15 LAMA4 LAMB1 LDLRAD4 LGALS1 LMOD1 LNX1 LOXL3 LRIG3 LRRC15 LRRC17 LTBP1 LUM LYN LYZ MAMDC2 MAP4K3 MAP4K4 MATN2 MECOM MED7 MEDAG MFAP2 MMP19 MMP2 MT1M MTUS1 MYF6 MYH9 MYLK MYPN NAV1 NAV2 NBL1 NDP NDRG2 NFATC2 NOTCH1 NPR3 NREP NT5E NTN1 NUAK1 OGN OLFML3 OMD P4HA3 PCOLCE PDE4DIP PDK4 PDLIM3 PDLIM7 PDPN PIM1 PITPNM3 PKP1 PLTP POSTN PPARD PPIC PPM1L PPP1R14C PPP1R3C PRDM16 PRKAB2 PRRX1 PRSS23 PTGFRN PTGS2 PTN PTPN22 RAB31 RARRES1 RGS16 RGS5 RRAGD RUNX1 S100A10 S100A4 SCUBE1 SDC2 SDK2 SEMA3A SERPINA3 SERPINF1 SERTAD4 SFRP4 SGCA SGCD SHANK2 SKAP1 SLC14A1 SMAD3 SMOX SOCS3 SOST SPON2 ST3GAL6 STBD1 SYBU SYNPO2 TAGLN TCF4 TCF7L2 TFRC THBS3 THEMIS2 THY1 TIMP4 TM4SF1 TMEM119 TMOD1 TNFRSF12A TNFRSF1B TNS1 TNXB TPPP3 TSPAN11 VCAM1 VSIG4 WIPF1 WWP2 XPO1 ZFYVE21 ZMAT3 ZNF395
Column: 41598_2021_269_MOESM7_ESM.xlsx-healthy-vs-OA-Unnamed_1
Caption: expression in published human datasets and our mouse data (Fig. 3E). See Supplementary Table **S6**  Supplementary Table S6

Genes (462): ABHD2 ABRA ACE ACOXL ACSBG1 ADAM8 ADAMTS12 ADAMTS2 ADAMTS6 ADAMTSL4 ADCY5 ADPRHL1 ADSS1 AFAP1 AFF3 AGAP1 AHNAK AIG1 AKNAD1 ALDOA ALOX5AP ALPK3 ANK3 ANKH ANTXR1 ANXA11 ANXA2 AOC2 APBB2 ARHGAP25 ARHGEF10L ARHGEF12 ARMC2 ASAP2 ASB1 ASB2 ASPH ASPN ASPSCR1 ATP10D ATP11B ATP2A3 ATP2B2 ATP8A1 ATXN1 ATXN7L1 BAIAP2 BARX1 BBS9 BDKRB1 BHLHE40 BICC1 BMP6 BOC C10orf105 C1QTNF1 C1QTNF5 C1QTNF6 C1QTNF7 C1S C1orf21 C3 CABLES1 CALU CAMK1D CAMK2A CAMTA1 CAPN2 CAPZB CCDC68 CCDC80 CCDC85C CD59 CD9 CDC42EP3 CDH13 CFDP1 CHDH CHI3L1 CHLSN CHST2 CIT CLEC3B CLIP4 CLSTN1 CMIP CMTM4 CMYA5 CNR2 CNTFR COL12A1 COL14A1 COL25A1 COL3A1 COL4A1 COL5A1 COL6A2 CORO1A CORO6 COX7A1 CREB1 CRIP1 CRISPLD2 CRLF1 CRTAC1 CRYAB CSGALNACT1 CTDSP2 CUX1 CYFIP2 DAAM1 DAAM2 DACT2 DDR2 DEPDC5 DHX32 DIXDC1 DKK3 DLGAP1 DNAJB6 DNAJC15 DNM1 DOCK10 DOCK2 DOK2 DPT DPYSL2 DPYSL3 DST DUOX1 DUSP14 DUSP4 DUSP8 DYSF ECM1 EGF EMILIN3 EML1 EMP1 EMP2 ENPEP EPB41L1 EPHA4 EPHB3 ERC2 ERGIC1 EXTL1 F3 FAM114A1 FAM180A FAP FBLN7 FBN1 FBXO40 FEZ1 FGF9 FGFR2 FHDC1 FIG4 FN1 FNBP1 FNDC3B FOSL1 FOSL2 FOXP1 FRK FRMD4A FURIN FZD10 FZD9 GADL1 GALNT16 GAMT GCNT2 GDF10 GDF5 GEM GNG7 GPR176 GPR37L1 GPSM1 GZMA HAS1 HDAC5 HDAC9 HDC HEG1 HEPH HHIPL1 HIVEP2 HIVEP3 HK2 HMCN1 HS3ST3A1 HSPB3 HSPB7 HTRA3 IFT140 IGFBP6 IGFBP7 IL11 ILDR2 INHBA INPP5D IQGAP2 IRX3 IRX5 ISLR ITCH ITGA4 ITGAL ITGAM ITGB2 ITGB3 ITGB5 ITGBL1 JAKMIP1 KANK2 KCNE4 KCNJ12 KCNJ15 KCNMA1 KIF13A KIRREL3 KLHL31 LAMA4 LAMB1 LAMC2 LBP LDB3 LGALS1 LIMS2 LMTK1 LNX1 LOXL2 LOXL3 LRP5 LRRC2 LRRN4CL LTBP1 LTBP4 LYSMD2 LYVE1 MAMDC2 MANBAL MAP1A MAP4K4 MATN2 MATN4 MBP MCC MCPH1 MCTP2 MECOM MED12L MEFV MEGF11 MEGF6 MEOX2 MERTK MMP3 MMRN1 MSI2 MTMR7 MTUS1 MTX1 MYH14 MYH9 MYLK MYLK4 MYO1D MYOM1 MYOM2 MYOM3 NAV1 NAV2 NCALD NCKAP1L NCOR2 NEDD4 NFATC1 NFATC2 NFIA NFIX NGEF NGF NLRP12 NNMT NPR3 NT5E NTMT2 NTN1 NUP210 OBSCN OGN OLFML3 OMD OSMR OSR2 OTX1 P4HA3 PARP1 PCOLCE PDE4D PDE4DIP PDLIM4 PDLIM5 PHACTR1 PHF12 PHKG1 PHLDB3 PIK3CD PIK3CG PKP4 PLA1A PLA2G2E PLA2G3 PLA2G5 PLCD4 PLEKHA2 PLEKHF1 PLEKHG3 PLEKHH3 PLEKHM3 PMEPA1 POPDC2 POSTN PPARD PPP1R16B PPP1R3C PRDM11 PRDM16 PRKCE PRRX1 PSD4 PTPN14 PTPN22 PTPRS PXN RAB8B RAPGEF4 RARG RARRES1 RASA3 RASSF2 RBM19 RBM20 RBMS3 RERE RFFL RGS16 RGS3 RIN3 RNF150 RORA RPS6KA2 RTEL1 RTKN2 RUNX1 S100A10 S100A4 S1PR4 SASH1 SBNO2 SCARB1 SCARF2 SCN4A SDC3 SDK1 SELL SEMA3B SERPINA3 SERPING1 SERTAD4 SFRP2 SGCD SGCG SH3BGR SH3PXD2A SHANK2 SHOX2 SIK3 SIM2 SIPA1L3 SKAP1 SKI SLA SLC12A7 SLC14A1 SLC2A5 SLC35E4 SLC39A11 SLC44A1 SLC6A1 SLC7A2 SLITRK6 SMOX SOX5 SPARCL1 SPEN SPMIP2 SRGAP1 SSC5D ST3GAL6 STEAP3 STK10 STK40 STX8 SYK SYNPO2 TAGLN TANC1 TBC1D1 TCF7L2 TENM3 TET1 TGFB2 THBS3 THY1 TIMP2 TIPE3 TM4SF1 TMEM100 TMEM119 TMIE TMOD1 TMT1A TNFRSF11B TNFRSF1B TNNT3 TNR TNS1 TNS3 TNXB TPPP3 TRAP1 TRIM2 TRIO TRPM2 TTC28 TUBA1A UST UXS1 VASH2 VCAM1 VIM VIT VSIG4 WASF2 WIPF1 WNT5B WWC2 WWOX WWP2 ZCCHC14 ZFAND3 ZFHX3 ZFYVE21 ZMIZ1 ZNF516 ZNF608 ZNRF1
Column: 41598_2021_269_MOESM7_ESM.xlsx-eroded-vs-non_eroded-Unnamed_1
Caption: expression in published human datasets and our mouse data (Fig. 3E). See Supplementary Table **S6**  Supplementary Table S6

Paper: PMC8548547
